Paper: PMC2947499 (part 2 of 2)
Gene lists read by software from the paper's tables and supplementary files (Rummagene). Names were converted to human gene symbols, whatever the organism studied; row order is not kept.

Column: pone.0013020.s012.xls-Sheet2-Gene_Symbol
Caption: list of MRIs located in the 5′-end of the genes can be found in **Table S1**  List of MRIs associated with gene promoters in RL cells.(1.08 MB XLS)  Click here for additional data file
Genes (1789): NPM2 C10orf53 SLC35F3 DGKQ DGKD FGFR2 ECEL1 CRIM1 PTPRG KHDRBS3 VPS37D ZNF785 FRMD5 FAM20A RD3 ZFTRAF1 TRIM9 TNFRSF1B KLHL34 ORM1 TFAP2B RASGRF2 HECW1 IRX1 CRYBA4 PAMR1 ECRG4 SH3TC1 KCTD8 ZAP70 SLITRK3 TFAP2C HPDL PCDHB3 ABTB3 GPR150 KREMEN1 AQP5 DTNB FBXO41 PKN3 FAM47B AMH ITGA8 ABHD16B ITGB5 NAA60 HELT COX6A2 PLLP GRP KCNV1 CDK20 PSMD5 ACSS3 TMED1 MAP7 RBBP8NL RYR3 SLITRK4 POU4F2 CTBP2 SHANK3 FRMD1 RPRML SNAP25 ZNF112 WDR35 DPYSL5 CDX1 ADGRL1 FBXL6 NFU1 GGN MAPK8IP1 DUSP22 RILPL1 NBEA CLIC3 DRAP1 IRX3 SFRP5 BMP3 GRB10 HOXA13 TLNRD1 RUBCNL NR2F2 KRTAP4-2 TMEFF2 DDX27 SLC16A12 DUSP6 ZAR1 TEKT5 PERP CLDN10 P3H3 PPP1R7 NAP1L3 NSMF ACP1 ONECUT3 PCSK4 SYNJ2 PGM2L1 ECHDC2 FAT4 SSTR3 CDA NXPH3 SOX14 ST8SIA1 KRTAP10-7 THBS1 SEMA4D RBP7 MMP28 POTEE KLHDC1 PDE4B NHERF2 CRHR1 CARNS1 PDIA2 UNCX TESC INSM1 FAM133B CA5B FAM53A CD14 TBX4 ABCC4 SDF4 IFT70A PCSK9 CACNG5 OVOL1 LMF2 DDI1 BMERB1 RHPN2 KIF6 RASSF8 DLX3 EDIL3 OTX1 NGFR CHRNE LRRC14 PPFIA1 SLC26A8 TGM1 OSR2 FOXB1 FAM43A MAOA LYSMD2 NSD1 IRX2 ABHD17B SLIT3 CHD5 ARC GNG3 RNF207 CD93 H3C7 PRLH IRF4 WDR13 FZD2 SMIM8 NRN1L SDC2 LGALSL PDE3A SERTAD4 TFF1 CRIP1 HAS3 PRDM8 ENPP1 RHOB NPBWR2 CATSPER4 ADAMTSL4 ZSWIM5 OGG1 ALLC PCDHB7 PCDHGA2 JAG2 GAPDHS ALK BLVRA SLC18A3 AEBP1 KCNK6 ELAVL3 SLC25A51 EEPD1 SPATA33 CLDN4 ZNF677 PTGER3 ETV7 KRT82 CTDSP2 GNAS DLG5 PEPD OCLN SUMO3 CDC50B FERMT2 GPC4 SAMD5 ETNPPL WNT9B MXD4 SCN1B GNAI1 ANO1 GPM6B GNMT HLA-F SLC26A4 OLFML2A IL17D ISYNA1 TEKT3 CCDC89 LRRN1 DUX4 PWWP2B CCDC68 RASGRF1 PADI2 GMPPA HES6 FZD9 MNX1 DHX16 HTR6 SLC35E4 SEPTIN10 PHETA1 RTN4RL1 ARSD HS6ST1 AATF ZNF704 CCIN PTGER2 CACNA2D3 KCNB1 CACNG4 PCDHA5 BMP7 C1QTNF9 VPS4A CHRNA3 RPS6KA3 ZFP3 ATP2B2 ARHGAP10 SLC2A14 CNKSR1 IGF1R CBLN1 TNFAIP2 SLC27A2 KRT19 SFMBT2 KRTAP10-12 LOXL1 ADAMTS2 SCARA3 NNAT WDR83OS CACNA1S HTR2C ARFRP1 TMEM89 MFN2 ELFN1 PDE6B SOWAHA TDRD6 P2RY2 STXBP5L MDFI NEUROG2 DNASE1L2 TBL1Y TBC1D16 CYB5A BMP4 MGAT3 FBN2 PCDH7 TBX20 H2AC25 BARHL2 CEP350 LONRF3 DSP HOXD3 H4C7 NKD2 NPHP3 WDR59 RXFP3 FAH DCBLD2 KCNK5 MPST RNF150 HS3ST1 TSPAN11 AMIGO3 GSX1 LRATD1 MAN2A2 TNNI3 TENT5B HMGA2 RPS6KA2 CLDN3 HSF2BP ARHGAP20 HERPUD2 ZCCHC14 AKAP12 ACP4 GATA3 HOXD8 TP73 PTPRM ST3GAL5 DDX43 CHST2 METRNL LDLRAD4 OAT FZD1 ST8SIA5 ZFYVE28 SALL3 TWIST1 LRATD2 RNF123 ACD WDFY1 IRF7 ZMYND15 GPR75 SLC47A1 COX19 P3H2 YJU2 PCED1A P3H4 FAM217B SLC26A5 EMX2 ATP8A2 MC5R KAT2A ANTKMT S1PR4 PRODH NSG1 DNPH1 SDR16C5 ZNF662 WWC2 STOX2 PPFIA2 PCDHA4 AADAT EME2 CDC42BPG TRIM71 YPEL1 SPG7 TNFRSF6B PRR19 CHSY3 SLC6A2 APC2 NPR1 GPR50 FZD7 SPHK1 JPH1 SH3GL2 TRAK2 CTU1 BARX2 LAYN CMTM4 CFAP144 DUOXA1 SLC9A2 CDC42BPA ABLIM3 TBX18 HOXC9 PRDM14 DRD4 SSTR5 FLRT1 HSF5 STUB1 SEMA5A TESMIN OTX2 AGK ACTR5 HOXB13 KCND3 REEP1 LRFN1 ENOX1 GPR26 KIAA0930 FOXL1 CRYBB1 AMOTL1 GAS7 TMEM42 ATOH8 FBXW5 GPS1 CYP7B1 CLEC1A STX10 DLK2 GPHN TMEM91 HHATL CREB3L1 NPBWR1 GJC1 WNT7B OBSL1 MRPS34 PSAPL1 PRSS3 GPR31 FREM1 PARM1 NEK5 RGMA C3orf70 LAMC3 CCDC148 SMPD3 H2AJ ADAM12 FOXE3 KLHL40 TEX2 ZIC1 OSR1 IRS1 TRIM67 FOXQ1 MST1R CIDEA PPP1R16A S1PR1 CYP4F2 HOXA4 RARRES1 TMEM74B BMPER LYSMD4 DLGAP4 ZXDC KCNA6 PTGER1 RXFP4 IL4R LCMT2 SHISA3 KBTBD7 COCH PLEKHN1 TEKTL1 DCAF4L1 ISL2 CHMP1A OPN1SW ADRA2A GATA5 OR13J1 PRR15 SLC32A1 FAM43B NKX2-2 KCTD20 SLFN5 HOOK1 ASIC4 TMPRSS2 LPAR3 CEMIP HACD1 YBX2 PRRT2 B3GALT6 LATS2 EML5 KCNS2 NETO2 NTN1 NODAL SCTR BSCL2 C9orf85 DRC5 NOX5 NTF3 SVIL PMEPA1 SEMA6B GPAA1 KLC3 RABGGTA CBX7 EFNA1 LYPD6 SFSWAP ARL4A EPHB2 CFAP91 CYP26A1 GPR146 UNC5B PCDHB15 FBXO36 HIGD1B COL27A1 RXRG CYP27B1 P2RX2 RTKN2 C2CD4A IRF2BP2 DERL3 C9orf72 INSR GUCY1A2 SMARCA4 CFAP74 ADGRG2 PKP4 CCDC87 RBM15B SIM2 PLA2G4C BTBD6 KCNB2 VPS16 DPM1 SERPINB6 LHX1 TOM1L1 ADIRF ENDOG PCDHGA7 OTP SDCBP2 PDLIM7 RAP2B PCDHGA1 USH1G TSPAN5 TAC1 GABRA2 CTAGE1 ADRA1D HYI FHL2 CELSR1 SDC3 TAS1R3 GAD1 FGFRL1 BIN1 RHBDL1 NMNAT3 PACS2 VAX2 GPR39 SEMA6C FNBP1 ZNF354C KCTD12 PAX1 TBCEL SLC6A20 FRMD6 LBX2 TCEAL4 ETNK2 FOSL1 FCN3 UROD MYF5 KCTD7 CFAP20DC MPPED1 NFIX SLC8B1 GFRA3 PCDHGB7 FUT7 GCA DLK1 KBTBD6 C11orf68 VCAN PTGFR CCDC93 BTN1A1 ASCL2 ZBTB6 MCUB PCDHA3 FZD10 RYR2 KDM5B NKX6-2 C1orf115 VSX1 SCAND3 ROM1 ISLR2 JAM3 KCNT1 SOWAHB TNFRSF8 RSPO3 FLT1 CNTLN EPAS1 WNT1 TLR5 GALNT18 DACT1 CCNI2 RHOD DLGAP1 SLC38A3 IER2 SEMA3F ZNF697 AIRE CDC42BPB TMEM181 SPSB3 CTDSPL WRAP73 CLGN CSPG4 KRTAP12-3 DHX58 ARID3B SLC35F1 ARRDC4 TOX BRICD5 ITGB4 MYOD1 KDM2B CLDN11 KCNQ4 FLI1 OR6V1 CNNM1 CHST8 PHLPP1 NTSR1 GNG11 CREBBP MTUS1 GPR37 CABLES2 AMER1 POTEB EVA1C ADAM11 TBX2 PRRX1 BHLHE22 RNF220 PRXL2A UCN SOX13 HOXB2 SRD5A2 SIX2 PGF NPAS2 ZNF285 FRZB SLC15A1 FGF6 ARMC10 H3C6 TSHZ3 EPDR1 TTC22 ADAMTS20 ZMYND11 CCS LRRC43 ZNF835 GRIK3 KLHDC7B CHRNA10 LARGE1 CHRND IRX5 FGF19 MUC6 PAX9 PLCL1 SLC49A3 STK25 DLX2 CAPN2 MAP3K11 BMP8B FNIP1 MAP6 SRP68 LRRC73 CTSL MLXIPL ABCD3 THNSL1 CHTF18 CYP1B1 SOX10 DIABLO HECTD2 GPC5 PRPF40B CBR1 RRAD KCNG3 GJB2 HSPA12B KCNN2 ITGB8 TUBB2B SEZ6L2 GPT MAGOH FOXI2 KCNH6 KIFC2 ZNF511 SLC2A13 SIGMAR1 CYP2R1 SPDYA KLF1 FAM221A ENC1 TPM1 NTNG2 SLX1B ALDH1A2 KIF17 B9D2 SLC24A4 RGS11 RFX6 GHRH HS3ST2 MTARC2 EFNA5 KCNS3 NPEPL1 COL24A1 GRIK1 SGCZ SLC34A3 MGAT5B SYNDIG1 BRSK2 HLA-A GABRB2 DNAJC5G RCAN1 SKOR1 KLF15 EPHA6 GATA4 DZIP1 TSSK2 DPYSL4 CARTPT CLSTN2 IRX4 DNAAF9 CYP2S1 HYOU1 TAFA4 FLVCR1 CAMK4 PLD1 EFCAB12 RRAS2 KCNH1 CHST13 DUOX1 RNF130 DKK1 SLC22A17 ADGRA3 IQSEC2 FKBP9 GALR3 MACROD2 TIMM29 FOXRED2 HES5 GPR78 HEBP1 CRMP1 CDX2 CREB3L2 PIK3R4 PCDHGA3 JARID2 EIF4E3 PDE4DIP FABP3 FAM47A BRCA1 ANKMY1 CELSR3 PPDPF EMP2 GJB3 CNTFR UFSP1 RANBP1 MYRIP GRIN2C KLF14 LHX6 ZNF414 CAMK2N2 CALN1 RIN3 HECW2 ATL3 CXCL16 HMX2 SULT1A3 GALNT13 EFS PLA2G7 PDGFA PLAUR BAD ZNF689 OPHN1 DBNDD2 BSN BLOC1S3 OPN3 SLC7A14 RNF149 RNF208 ASIC2 MOXD1 DNAH6 PDX1 RPP25 ADO GRIN2A SLC25A22 ART3 ASPHD1 MRGBP TRIP12 ZBTB46 ENOSF1 ASCL4 DEPDC7 SFXN5 XKR5 SLC22A16 TTLL10 LBX1 CIMIP5 SFRP4 CATSPER2 PTPN12 PRKAR1B AKIP1 NDC1 BOLA2 HHIP SHCBP1L PCDHA13 MATK SP4 NBPF1 IL36B SELENBP1 LEP DMGDH PDE4D CACNA1B PRLHR LHX2 FZD8 DPP6 CREG2 ZNF540 CD1D NOS1 STK31 ATRN FEM1A CCDC40 NDUFA13 TRIM36 CRIP2 JPH3 PCSK6 CHRDL2 FBXL14 RND3 SOX2 C10orf71 ELAPOR2 DOCK4 BMAL1 EFNA3 MGARP MICU3 CYP26C1 ALOXE3 HTRA1 PLPP7 INKA1 FAM89A GBGT1 SH3RF3 IL17RB KCNA2 CRHBP ST6GALNAC3 TRIM74 NR2F1 GPR176 C7orf57 CIMAP1A SLC44A3 AKT1 ADAMTS14 HOXB1 CDH2 CLDN23 NEFH UNC5C PRR18 HOXA5 RSPO4 SHROOM2 HES2 JMJD8 FERMT1 AVPI1 FBXO46 C8orf82 NOXO1 ABCA1 ZFP36L2 MSX2 TTYH3 TPBG KRTCAP3 HSDL1 BTG3 NOG PGM5 CLEC4G SSTR1 RAB6B DBX2 EPHB3 SPPL2C LRRC3 NLK CLDN18 PAQR9 BAIAP2 AP2A2 RASSF5 EXOC3L2 RFPL3 RCOR2 CHRD NKPD1 ESR1 ADCY9 RUNDC3B RFX2 AFAP1 NHP2 HHEX SHISA5 MAML1 OXR1 PLPP3 DSCAM RNF213 WDFY3 TAF6L PRIMA1 IRF2BP1 HIPK4 SLIT2 LITAF PPP1R3D GJA3 NT5E MCC TMEM98 FADS6 OSBPL2 ANKRD53 ZNF514 UST DGCR6 NCAPH2 SLC39A10 FOXO3 TCF7L1 SLC25A29 ST8SIA6 RIC3 ACVR2A ANO5 GUCY1A1 UTS2R PIGM MLNR CNKSR3 FMN2 KCNV2 DUOXA2 RNF26 SDK1 SALL1 ACTL7B BTC CRTC3 PGAP4 ZMYND12 ZGPAT SLC4A4 DGKZ CCK HAGH COL6A1 MACF1 CEBPA NALCN TCERG1L ALOX15 TMEM17 GPNMB UTP11 PROSER2 ARHGAP29 OLIG2 PTX3 PACSIN2 SLX9 FOXF2 FNBP1L GFOD1 ENDOD1 KRTCAP2 HBQ1 ZNF483 SOWAHC FGF18 CAPN1 SLC16A14 TRAPPC6A WWTR1 SLC26A11 FREM2 SOX1 GSC2 INA GPD2 ZNF80 GNB1 METRN PKDREJ KLF5 INSM2 PDE4A HAND1 IGFBP1 M1AP FAM163A SPOCK1 CKB CAPS PAX2 ANK1 BHMT2 C1QL1 IGSF9B PLXNC1 FOXL2NB SPHKAP GPR157 THY1 NRBP2 OPLAH NPTX2 TACC2 MYADM SLC5A5 CYP1A1 FAAH MST1 DRC1 SYT7 LSAMP RPUSD1 KIF26A AFDN MT3 ZNF518B PTGDR EXOC3L1 PEX11G TAS1R2 BNC1 NOC2L BEGAIN PRKG1 ARHGEF17 MAPK11 KCNK9 ABO NRP2 PLEC BMP6 ST6GAL2 CYP24A1 GPR137 TBKBP1 ZNF277 ADGRB1 NPW NETO1 ADORA2B ROBO3 OVOL2 DOC2A ZNF385B TRIM46 PCDHA1 ACP6 CHCHD6 FBXO2 PTPRE KISS1R FBN1 TSSK6 TFAP2E PRXL2C HDAC10 TTC9B TST HOXD13 HERC5 TUB FBXL13 SNAP91 KCNIP3 PLPPR5 CREB3L3 PCDHB8 CACNB4 MRAS DPPA5 NHLH2 MT1A DLL4 SLC25A1 ZDHHC11 GRM1 RSRP1 ANGPTL2 ADM TCIRG1 NCOA4 CRYGD ALDH3B1 PLXDC2 CRHR2 ADAM23 CD164L2 USP1 JPH4 ABCA5 KLHL17 KCNK17 TBC1D10C SOX18 WNT5B PRPH NEFM TMEFF1 CTNND2 NPY1R CAMSAP3 GCFC2 REEP6 RTL6 SLC30A9 ADCY8 THBD NPB EMX1 PRDM13 TLR2 UNKL PON1 SHANK1 P4HA2 GSTP1 ANO7 ZNRF4 TDRP LIN7C SYT15 PLA2R1 HERC6 COL2A1 CEBPD POTEF GPR35 DUSP28 MAP4 EPHA1 SYDE2 KCNF1 KLHL30 TGFBI ZNF628 NR0B1 GALNT17 SPON2 SYCN CCNJL ACY3 PALM2AKAP2 DAAM2 RASD1 APBA1 SLFNL1 CLDN9 TRIM72 PLS3 RAMP2 FRY PKP2 SLC2A1 CHST4 SKI GPHA2 CYBRD1 MAPDA C1orf21 FBN3 BMPR1B DYSF PLSCR4 LRIG3 HCN1 SLITRK2 MOCS3 CENPB CD47 GCC2 TRIM50 ZFP30 UGGT2 ST6GALNAC2 APP CTTNBP2 RASSF10 EPX PSMB11 PLK2 CSF1 PNLDC1 KCNJ11 PCDH17 ANKRD30A PSD TNFRSF10B COL25A1 AJUBA NEFL CFAP44 CA12 BORCS6 PSMB10 RIOX1 BMP8A SYT10 OR52W1 DIO3 IRF2BPL ZNF502 GRB14 COL9A3 TIE1 MOCOS TERT NDRG4 NDUFA1 PAM THEMIS2 PAK1 ABCC8 FBXO43 ACTN2 TENT5A APRT KDF1 ADAMTS17 RAMP1 BARX1 RPS6KA4 SLC13A5 FSTL4 NOX4 NTN4 HTR1B OMP PRDM9 OLIG1 CLDN1 INHA SLC22A7 C8G KCNA3 PKNOX1 SHC3 FMNL2 PITX3 RRAGA CNOT3 STRADB MDFIC SIAE RAPGEF3 RRP7A ADRA2B KCNA7 MIMS2 CCDC117 EN2 CDC14B C1QL4 HOXD11 NLRX1 DNAH9 HSPA2 TSKU BICDL2 SPOCK2 SLFN11 SPTSSB MS4A13 VPS26C ABTB2 HES4 SMURF1 RET SURF4 IRS2 PURB CDHR5 ZNRF3 REC8 PPCS RGPD1 FOXF1 KCNC1 FOXI1 MEST ISM2 LHX3 ULK1 KANK4 CELSR2 CABP7 SOSTDC1 NEURL1 GGACT CPEB1 LTBP2 FOXL2 NKX2-1 IBA57 NOTCH3 DEFB124 MAFA SOX21 AQP2 LHFPL3 FGFR1 FGFR3 CDH1 NRG1 GPR27 ADCY4 SPIRE1 RBM44 GAB4 PNPLA6 SPRY1 WDR86 SDC4 TMPRSS3 NPY CDH11 TRMT2A HOXB8 SPEG GFRA2 LMF1 H2BC26 COMP BOLL ESYT3 PEX7 KIF26B NKX2-8 GALR2 PELI2 SACK1G GPER1 PGCKA1 FBXO27 OGDHL ITGA11 PCDH19 BMP2 PEX5L TCFL5 NUDT16L1 CDH22 REEP4 KCNMA1 DIRAS3 HEY2 DND1 PPP2R2C EPPK1 EOMES HUNK MRAP2 MIXL1 WWC1 TUBGCP2 PCDHB12 AXIN2 DPP4 OXTR NR1D1 CLMB FLNC RPRM HOXB9 KCTD14 SLC6A4 H2BC9 FKBP10 RPL37 MAP3K10 CAMK2G GPRC5C PTH2 IGSF9 PROKR2 EYA4 CBR3 LGR4 RFNG IGDCC3 PHPT1 SOX3 KL GPR152 ACTRT3 MTMR7 BHLHE23 SHISA4 LPIN3 CHRNB4 ZMAT4 PIR CDKN1C SNX18 KLF4 SLC7A4 MOCS1 RAD9A PHF6 KIF1A ARAP1 FGF4 MAFB MT1M DRD1 SACK1H RFX4 HTR5A LPL ZNF831 CHST7 ENKUR ONECUT1 PLCE1 CYP26B1 GZF1 DNAJA4 PAX6 EDARADD GPR6 CDH13 HLA-B ACER1 MRPL22 NGB ACSL6 MEIS1 SLITRK5 ZNF512B GATD1 MRC2 MSC WHRN IFI27 PRDM12 RTN2 ZNF337 SLC6A3 ARHGEF18 CPLX2 ANGEL1 SLC4A11 GALR1 P4HA3 CPSF1 MARCHF3 SHB GALNT3 PCDHA2 ABCB6 SLC25A21 DCPH1 TRABD TRMT10B ZNF22 TRIM47 CYP2E1 ARMH4 ADAMTS5 SOX15 HENMT1 HAPLN1 KDM2A CABP4 KRABD3 RGS22 PCDHGA12 IHO1 FOXC1 SLC25A2 CHDH GDNF FUT4 HS3ST3B1 TUBB8 VMO1 POU3F1 ATOH7 PC DUSP4 DIXDC1 ESRP2 EML3 LIPG ZBTB16 FZD5 FBXL15 PAOX GHR GRAMD2B SLC35D3 NOS1AP LTF ARHGAP21 CACNG1 ALDH1L2 SPA17 TLX2 FIGNL2 PRRG1 UBXN10 ACSBG2 TUSC1 SNTB1 GALNT16 NID2 PYGO1 CR1L RBM43 CDH16 DDAH1 B4GALNT3 DGKK KRT7 HSPB9 THAP4 HDGFL3 CITED4 ELMO3 CLEC14A SP5 H2AB2 MAMDC4 PKP1 RHOT2 ST6GALNAC5 B3GALNT1 HHIPL1 PRKACG NT5C SP7 SAMD4A VWC2 SOX4 ISG20 GDPD3 HOMER3 TRNP1 FAHD1 SLC12A7 ATP1B1 LIMD2 HRH3 ARRB1 LRRTM1 HOXD1 DCAF4L2 HOXA9 GFER FRMD4B EGFR ABHD12B NKX2-3 YWHAQ PCDHGB4 PARP3 TRIM65 GAS2L3 HECTD3 SLC37A2 GALNT11 FKBP6 GAB1 KCTD15 GPC1 TEKT4 PROK2 NKX6-1 DUSP21 EPHA4 OTOP2 GSG1L MYL5 DUOX2 SYNM OLFML2B PLXND1 CDCP1 NEXMIF B3GNT9 FAM133A SIX3 AGRP SOCS2 UAP1L1 PTGIR GYG2 TIGD3 FAM181B PARD6A MKX ULK2 TBX10 NMU LRP2 C2CD2 TSC22D1 CCDC3 EMILIN3 CCDC146 ARPP21 GPX4 RAB11FIP4 SATB2 SOHLH1 SOX17 SYT12 MAFG NRARP PTF1A DAB1 PTCHD3 NACC2 PNMA8A ZNF593 ZXDA AKR7A3 SPEF2 MAST3 SEPTIN5 GPRIN1 SERTM1 PASK PRUNE2 TMTC1 PRMT1 ZCCHC24 AQP12A CERS3 STKLD1 FBLIM1 GSTM3 CNPY1 ADRA2C YIPF2 AP1M2 IDUA PTK7 ABLIM2 CSRP2 HS3ST6 GAS2L2 EPB41L5 SEPTIN8 VLDLR DNAAF1 NPR3 FBXO44 SIX6 SF3B5 SLC6A19 TSPYL5 CLDN5
